Paper: PMC6148243
Gene lists read by software from the paper's tables and supplementary files (Rummagene). Names were converted to human gene symbols, whatever the organism studied; row order is not kept.

Column: 41419_2018_953_MOESM6_ESM.docx-0-Gene
Caption: Supplementary Table 1
Genes (11): CYBB, DUOX1, DUOX2, EGFR, FLT1, FLT4, GAPDH, NOX1, NOX3, NOX4, NOX5
